Paper: PMC12721125 (part 93 of 164)
Source: Rummagene, which extracts columns of genes from supplementary tables. Genes are given as human symbols even where the study used another organism, and not in the table's order.

Column: peerj-13-20467-s006.xlsx-c5_go_v2023_2_Hs_symbols-Unnamed_304
Genes (590): MYC, DRD2, MDN1, FGF6, CYCS, DPAGT1, MAP2K1, CFAP97D1, TRIM24, JUP, GFI1, CDKN2A, EIF2D, GPAT2, FBLIM1, DVL1, LRP3, GDF9, CFP, CYB5R5, PHB1, MYOG, ZFP36L1, CDKL1, VCP, SAV1, KCNJ10, DPF1, LCP1, DNAJC10, MUC21, RAD50, GRB2, PLA2G5, DHX37, GNRHR, NTRK1, SHISA6, CHRNA4, PRAP1, HRAS, HRNR, TAFAZZIN, NT5C2, SERPINB4, NDRG4, GCC2, JMJD6, USP13, TMC6, MST1R, EMILIN2, ENTPD4, MTG1, MLYCD, RNASE12, IDO1, KLHL20, PTPN11, DPY19L3, WASL, PLCB2, H4C9, MAP2K4, CHST7, SRPK2, IFNA14, FCHSD2, KDM4C, PRKAR1B, STAT5B, GRIA4, PLEC, KCNB2, TXNIP, DLGAP5, NCAPH, FCGR2B, HORMAD1, SCNN1B, S100A8, SAMD4A, VPS8, GBP2, P2RY12, IKBKB, STX1B, GHSR, IFNW1, PEX5, PHB2, GPR12, MAPT, TAGLN2, DRD4, TNFRSF11A, SYT4, TLR3, FMN2, GDAP2, KIF26B, TEK, TP53INP1, MTMR6, CDKN3, RNF4, HECW2, CSF2, KCNH7, DEGS1, FEZF2, SLC46A1, STRIT1, SLC45A3, NDUFV3, UBR3, SDCBP, TIE1, RHCG, SIMC1, DRD3, PARP6, FGG, POU4F1, TRAPPC3, HOOK3, SLC4A5, PIAS1, PROP1, TFAP4, DNHD1, GNA12, MAPK14, NKX2-1, CRK, WTAP, PRKCA, PLPPR3, TNN, LETM2, CFL1, PDCD6IP, COX7B2, PRKCD, VIP, CRBN, PRKAA2, WASF2, MRPL44, ZFYVE26, CDC73, HMGB2, H4C16, NAV3, MFN2, MGAM, KLHL15, S100A7, GSK3A, PLEKHG4, MAL, CXCL8, OR52M1, NDUFB11, CIDEA, SLC6A6, NTSR1, KNG1, PRL, ZAR1, NABP2, PPFIA3, SLC4A2, POU2AF1, FOXO4, NFKBIZ, WFS1, OAZ1, GSTA1, GJB1, DAGLA, CRLF3, NDUFAF4, KIF13B, TBX5, NR0B2, XBP1, EXT1, DNAH5, GADD45A, HADH, FAM170B, IGBP1, DHFR, TESK1, SLC1A1, SCIMP, DCAF12, KCNH1, GBF1, TAF4B, HOXD11, SNX33, MCU, UTP6, SBDS, CLEC4A, SRPK3, FERMT1, PTPRA, SLC24A5, SLAMF1, GLYAT, NSMCE2, COPE, TUSC2, EGFR, TIMM22, CIMIP2A, MLLT6, COX6A1, PLET1, MT-CO1, OR51T1, RPS6KB1, TXNDC12, MMP12, OLFM2, UBE2L3, PTPRU, FKBP15, MPP3, RAB7B, EIF2S1, SRC, KCNIP4, FEM1B, SLC6A14, SHLD2, TNFRSF10A, PLEKHF1, FBXO22, PSMA8, CSNK2A2, PRIM2, CMC1, HTN1, ERO1A, PARP9, PPFIA1, DNMT1, KREMEN1, HES5, NKX2-3, GDF5, TIMP1, PMEL, IMPA1, EVL, OR2Z1, PYCR2, SLC30A3, PPP1R9B, TNFSF4, REM1, LBX1, NOS3, ERLEC1, LTO1, STIM1, NCDN, LATS1, NEFL, WNT11, RHOC, HDAC2, RABEP2, OR51G1, SPRED3, SERPINB3, CPNE1, GPR31, VPS33B, SH3PXD2B, COL16A1, GRN, OSMR, SCP2, HDAC7, CPLX3, HEY1, UBE2C, RBP4, PTPRD, L1CAM, EXOSC3, HIVEP1, HCN3, ZNF596, POC1B, SMAD4, POMT2, PRKD1, PLN, ERAP1, NR1H2, RBM8A, TRIM52, KCNJ6, TPBG, NFKBIA, FOSL1, RPGRIP1L, PAFAH1B1, CHMP2B, PSEN2, MYADM, HMMR, PIAS2, GAS2L1, TBK1, UBL4B, GPT, F11R, LRP8, PTK2, OOEP, HSD3B7, SHANK3, HACD1, PRKAR1A, SAP130, HMGB1, SLC26A5, LIN28B, RIPK2, PAK1, FOXC1, VHL, F2RL1, PPP3CB, DMRT2, SYT7, MYOD1, NDUFA8, KANK1, TMEM38B, PRKACA, COMP, NOP10, FFAR2, PLCB1, XRCC5, PTP4A3, IGF1R, JAK1, PRKN, COX4I1, DACT1, FGF10, FMOD, TRPC4AP, GFOD1, PLD3, SCAP, KCNK17, TIMP4, PABIR1, SHFL, PARD6B, GPR37, PRKCSH, ELP5, P2RX3, NTNG2, NXNL2, PCM1, ARB2A, CPNE3, TSPY10, ECT2, TRPM4, EPPK1, ENC1, SRGN, CXCL16, IL4, YAP1, MT1B, NDFIP1, MBL2, SIRT6, KIF14, NPHS1, PITPNA, CNGA2, VSIR, DCC, GFRA3, HSPA1B, DPYSL5, WT1, SHOX2, MLPH, NOD2, SEPTIN11, MEF2C, MYO18A, CNGA3, COMMD1, CCNB2, GSTP1, SEMA4G, IL22, FCRL1, MTCL2, DDX21, WASF1, CBR4, PRKG1, FBXO25, SKA1, SCNM1, MFN1, NSMCE3, RNF11, FST, ELP2, TRIM45, PBK, CHMP4B, UACA, GRM8, SORBS1, VPS13C, VRK1, PPARA, RTN4R, EXOSC4, MTM1, TTC8, FASTKD1, H4C3, EPHA7, MAST4, LRRC7, PTPN9, ENO1, PTPRC, KLHL41, CLCC1, GNA13, PURA, KALRN, NPR2, FOXD3, KCNS2, PTPRO, INTS14, SLC17A8, PCCB, PDE5A, HSP90AA1, SLC26A6, DMRTA2, GPR137B, MOGAT2, HLA-DQA2, NR1H3, INPP5K, MAP1B, DDX25, EGF, RFPL3, TBX20, VPS4A, TOPBP1, CLCF1, VWA2, TECR, MRPS24, HRH4, LMF2, MYO1G, WNT6, SEMA4F, DCUN1D5, SNCA, GRB7, PPP3CA, HNRNPU, GNA11, SULT4A1, KLHL22, IL2, SERGEF, MAPK8IP3, MMP13, CD4, RALGAPA2, PHACTR1, TXN, MESP1, B3GLCT, PKD1, DDIT4, WDR77, SLC25A34, RAD51C, GHRH, DUSP6, METAP1D, TNFAIP6, KRAS, FN1, CIT, USP44, YWHAB, DCTN1, HHLA2, ICE1, MXRA7, MSX1, UBR4, TRAF6, HCK, FGF2, NR1D1, STAP1, ESR2, EGLN1, NFATC2, MAP2K3, HLA-DRB1, CDH2, DEFB125, PNPLA3, CTNNA2, MAP3K12, SCAMP5, TAF13, FBXO8, PLXNA4, GHRL, HCN1, TPR, TRPM8, ERN1, HMX2, HROB, SMARCD1, VPS52, RPS6KA3, EPHA4, CPO, TRIM58, OR5AK2, ITPKC, SLC71A1, TYR, FOXR1, TYROBP, EPN1, CDK5, CHP1, IFT81, TGFB1, FGF8, JAG1, LRTM1, CSF1, SYNE2, GLRB, CLDN14, LAMA3, MED1, CNTN1, NPR3, NRXN1, SLFN14, LGALS13, ITGAM, SMG8, TFIP11, TAF9, PIK3R2, RRP36, HDGFL3, GRAMD1C, TRIM46

Column: peerj-13-20467-s006.xlsx-c5_go_v2023_2_Hs_symbols-Unnamed_305
Genes (592): GPAT3, NOP14, HMGB2, IFT20, PADI2, NDUFAF5, KLHL21, NUFIP1, RIPK3, TRIM56, EGR2, GNA11, TRPA1, PDE7A, CSF1R, DCTN2, UBE2A, MMP14, VPS54, TNFSF9, HTN3, GRTP1, F2, PPP3CA, PTPN2, HSP90B1, SLAIN1, NAGLU, TF, LRTM2, TAGLN, LEF1, TYK2, SLC6A15, F2RL1, RNF40, RRM1, MAP2, YWHAE, TSPY2, MOGAT3, MYADM, SDCBP2, NFATC4, PTPRA, DDA1, UBXN1, MYO5A, CREB1, KIF27, TPBG, SKI, DEGS2, GRID2, GSK3B, INTS1, SLC46A2, MT1A, RAET1E, HSP90AB1, NR1I2, MT-CO2, CHMP3, RBMX, VAMP1, PIAS3, OTUB1, PSMA6, CFL1, CCAR2, MDK, CHST8, SLC26A7, TNFRSF1A, ERBB4, TRAF3IP2, TUBB8, MPP4, CXCL9, KCNJ11, CFL2, HACD2, SLC1A2, NACC2, SHLD3, COL18A1, TBX6, FER, SLC9A1, DLL1, TRPV4, STX3, XCL1, MSX2, STAT6, GC, SLC5A6, EP300, FHL2, CXXC4, GDNF, MAP2K2, DNAJC3, ELP6, STAT5B, B4GALNT2, MIXL1, IL10, MAP2K7, JAK1, IMPA2, DNMT3A, USP19, CLCN2, IL6R, UGCG, DBH, CYBA, OR51V1, DDR1, GRIK5, WNT1, KCNJ1, PATJ, CHRNA5, HNRNPK, KDM4D, REM2, KMT5B, PARP8, SMPD1, DNAJA2, SRI, SPRY1, SULF1, ICE2, HIPK1, DR1, SRRM1, ERAP2, SLC17A9, KDR, ELP4, CLDN15, POM121, WDPCP, VPS35, UBE2B, USP44, MGAT1, CREB3L4, PROK1, OAZ2, MYOCD, FGF9, PIAS2, KANK1, GPR32, TGFB1, WDTC1, COMP, DAPK3, SEC22A, RPS7, GRM5, GFRA4, SHH, PRKAR1B, PPM1E, LSM14A, ZNF599, NT5E, PLEC, POU2F2, RRP7A, PRKCA, PPM1B, XK, SMARCD2, NUAK1, IGF1, ENTPD5, VCX, STK11, TRIM65, PLK1, METAP2, GORASP1, JUNB, EIF2S1, PDCD4, UMOD, DDX39B, FFAR2, SNX9, TWIST1, HORMAD2, CDKL2, CLEC4C, CTNND1, HJV, PTEN, PAXIP1, MFRP, MESP2, TIMP1, PTPRC, CIAO1, NKX2-2, MTMR7, F2RL2, MGAT4D, SEMA5A, P2RX4, ZBTB7B, DPM1, FBXO9, SCEL, NR1H2, NPSR1, PRKD1, FASTKD2, EZR, CRNN, EPN2, SORBS3, HEPACAM2, PLG, DDHD1, PKD1L1, SHMT1, SCD, FNTA, GBP3, TRAPPC4, MAPKAP1, ZGRF1, WDR44, LYPD1, UBB, SLC25A28, GSK3A, OR52N1, VTCN1, TGS1, SFN, SERP1, SOX9, P2RX1, PRC1, SNAI1, HOPX, PRKRIP1, PRKAR2B, DRD4, FBXO32, CMC2, MRPS25, GFOD2, NHEJ1, CRKL, MOS, UBASH3B, FCGR2B, EMP2, YBX3, ESX1, SCAI, GTF2A1, VPS53, TBX3, MRPL58, PCM1, OR51G2, FERMT2, PKD2, COX4I2, LEP, DDX3X, HSF2, HMGA2, KCNH8, SLIT1, SCNN1D, HDAC8, ELANE, FGF7, LIMK1, NSG1, MAP3K3, SHTN1, ERP29, GIGYF2, TMC7, HSP90AA1, CRADD, NEO1, MGAT2, WNT7A, GTPBP4, XPO1, NCAPH2, MACROH2A1, HSF1, FKBP4, TAF3, UBE3A, CDKN2B, ZFP36L2, NCK1, PORCN, PLXNB3, PYGO1, MAP3K13, RIPOR2, NDUFB2, GOLPH3, ENOX1, DCSTAMP, NTRK1, EXTL3, GNL3, DYNC1H1, FOSL2, SORBS1, KRT1, MYOC, HOXA13, KCNC1, NGFR, NME1, HMX3, FCN1, CIDEB, F7, LBX2, PRKAG1, TIRAP, PLN, RDH10, SOD2, CPSF6, GSTM1, PINK1, H4C4, EGFR, RNASE13, HTD2, PPP3CC, VTA1, CIMIP2B, CNGA3, TELO2, GCG, PMEPA1, MOV10, LAMA4, PDCD10, MTG2, PLXNB1, DRD5, EPHA7, TRPC5, NRG1, EXOSC5, SKA2, VPS41, CGAS, MT3, CKB, PURB, ZC3H12A, PLEKHM1, PHACTR2, GLYCTK, USP47, DNAH7, CCR1, GRWD1, LONP2, SLC30A4, IFNA16, EPHA8, COPG1, FMR1, RALGAPB, LETMD1, HMGN1, MASTL, FOXJ1, NR1D1, HAPLN1, FGR, DDX28, FAM209A, FFAR4, GATA2, RAD51, KCNJ2, CXCL2, PDPK1, TNFRSF11A, HLA-A, FZD1, XRCC6, RARA, NCKAP5, PITPNB, GAS2L2, PAK2, HESX1, CPLX4, KIF1A, GPR171, SLC4A9, ITGB2, DEFB126, NYX, MAPK3, HCN4, PRKCB, CDK5R1, LRP4, CYFIP2, TAL1, CDT1, SYT5, H4C2, LCMT1, THEM5, FNDC3A, TYRO3, TIMP2, CSNK2A1, UBE2L5, HAMP, SEPTIN11, PEX7, CTIF, TP53BP1, HSPA1L, CDK10, GFER, STIM2, TGFB2, EXOSC6, FOXR2, MAPK15, NUDC, NPS, PAFAH1B1, IL20, NSMCE4A, MMP8, VRK2, MEP1A, DPF2, NKX2-5, TLR4, FOXP1, IFT88, PLPPR4, KCNK18, RABGAP1, DMRTA2, MLH1, DOCK7, TREM2, POLB, HLA-DQB1, KLHL42, PRL, SEMA7A, KLHL20, TLL1, PLA2G6, SAP30, NEDD9, COA8, MAP2K4, VPS18, SEPTIN12, TIPARP, TRIM59, PSMB1, TMEM63A, CPS1, KIF20B, SYT9, NRXN3, CDCA7, JAK2, HCRT, CR1, IGF2, KCNK2, MYO1H, CNGA4, RAN, NCF1, PTPN1, GHSR, SCT, GPT2, COX6A2, VPS51, LATS2, RICTOR, MTNR1B, GJB2, LHPP, MZB1, TNFRSF10B, FEZ1, HEY2, PRRX1, NDUFA9, GPR27, OR3A1, FOXF1, SHISA7, PYROXD1, UCP1, GIP, KCNJ8, FCRL2, PTPRO, PRKDC, PRKCI, SETD2, GNAI1, CSNK2B, S100A9, MICA, DPY19L4, INTS2, TBC1D20, HOXD13, CHMP4C, UBL5, HDAC3, DUSP7, PHB2, PLCB2, PHF23, IYD, SLC30A1, S100A8, SERPINB9, PTPN11, DHFR2, MYO10, ERLIN1, DCAF13, SLC12A2, OLFM3, PCK1, SRPK3, NPM2, PLEKHG4B, CLCN3, COPA, GHRHR, TBC1D10A, IL22RA1, DRD3, TLR1, CPTP, NPHS1, NOXO1, PLCD1, SMG9, EEF1AKMT3, HEPH, TEX14, SLC7A11, UTRN, DIABLO, FGF8, TPCN1, TRIM58, NFKB1, FBXO27, RPS6KC1, POU4F2, SCFD1, RFPL4A, SAMD4B, PYCARD, CD47, VPS13D, RPTOR

Column: peerj-13-20467-s006.xlsx-c5_go_v2023_2_Hs_symbols-Unnamed_306
Genes (583): TRPV6, NR1H2, PDE7B, KEL, ITPKB, IFI16, FAM209B, INTU, HOXB4, FOLR1, GTF2H5, EPN3, IL21, SULF2, SYT6, TTC21B, TGFBR2, VDR, TLR6, DBF4, SAP30L, DDHD2, MLH3, CCR2, RACK1, CHRNA6, DNASE1, MARCHF7, NEUROG3, NDEL1, F2RL3, TFEB, HSP90AB1, NPY, LRPPRC, SLC30A5, DPF3, CD63, DNAH8, INTS3, TRIM28, DPEP1, COL1A1, COX5A, PLEKHM2, PTPN23, ENTPD6, SLAIN2, FHL3, KRAS, TENM1, MTOR, TSPY3, DISP3, DRAXIN, RALGDS, PLEKHO1, ZC3H12D, MAPK8, TRAPPC5, PHACTR3, MMP9, KDM4E, TMEM63B, IDI1, SHISA8, PRLR, HSF2BP, EPHB1, SNAI2, MEGF8, MATK, KCNJ9, MMP15, EIF4E, GFRAL, NRCAM, MINDY1, TSC1, GRIK2, PINX1, RAB7B, PITPNC1, PITX1, DHFR, EPB41L3, OR3A2, THY1, GOLGA2, SYK, EHMT2, FBXO3, PSEN1, WWP1, PBRM1, LRRK2, PTPN11, NR1H3, PLCZ1, GRIN3B, EPHB2, GNA12, RRM2B, LCP1, RERG, WNT7B, UBR5, F2R, PIK3C2A, CDKL3, VPS16, PLPP3, NFAM1, NRP1, UVRAG, DGAT1, MTHFD1, HOXA11, ENG, NDUFAF6, KIT, HLA-DMA, CYLD, TNFRSF8, MTHFD2L, RAET1G, PIAS4, TFRC, DPCD, YY1, COMT, IL22RA2, PAK3, COP1, MAPRE1, FOS, TNFSF11, TM7SF2, DNAI3, PLA2G7, CXCL3, NPR2, GOLPH3L, TLR10, FOXS1, PDE2A, CORT, ETS2, STIMATE, NKX2-5, ERLIN2, FGF8, UBE2L6, OLR1, INPP5F, TRIM6, EZH2, MASTL, VPS54, CSNK2A2, STARD4, LEPR, CNGB1, KAT2A, KLHL22, CRH, OR5AL1, ESR1, ELK1, HSPA5, PYGO2, WBP11, HECTD1, NUCKS1, PML, PRKAG2, SLC18A1, SLIT2, SESN2, SEPTIN14, CDK5RAP2, ZFPM1, CPSF2, KIF5A, SAMD4A, VPS28, SCNN1G, WHAMM, PPP3R1, SDCBP, S100G, PROX1, TBX1, PCDH17, ENOX2, OPHN1, USP47, PLPPR5, KCNIP1, MAD1L1, CRLF2, FCHO1, MRPS26, NKAP, SFRP1, CLEC4D, CRB1, HIF1A, HAS1, NPM1, CXCR1, MYB, GHRL, VTI1A, TREX1, ZFP42, GMPR, RUBCN, SLC7A11, IKZF5, TNFRSF1A, LYN, SLC34A2, DCT, IGF1R, TPCN2, TRPV2, THTPA, EZR, CIAO2B, GNAI3, CTSA, GPC3, HOOK3, FOXF2, PTGER4, PRKCI, TBXT, NOP2, KCNMA1, DVL1, HOXD3, FEZF1, MED1, POLDIP2, PRNP, TENM4, IFNA17, NDUFB3, DCTN3, SERPINB4, PTF1A, PSMC2, HIP1, LRIG2, RBMX2, PICALM, PCK2, CHMP4A, EIF2S2, SLC7A5, IL1B, PKDCC, GPX1, MICB, HSPA2, GZMB, SEMA5B, PRKCD, FGF10, TIMP2, RTN4, OR52N2, HDAC4, UBE2B, GPR3, UBE2J1, SPRY2, MKKS, MAP3K20, DEFB127, TNIP2, TUSC2, OR52A1, CDH5, FASTK, FRS2, WNT1, COPG2, NKX6-1, NTN1, KIF16B, LAMA5, EDN1, NSF, SRRM4, USP15, KCNC2, CYP27B1, SPRED1, GFER, MAP2K5, CEBPA, DNAJA3, FOLR3, CH25H, VAMP2, SOX9, PRDM9, PARVA, OTUB2, ERI2, VNN1, IDO1, SGIP1, DDR2, DUSP29, HPX, ZNF614, ZBTB7A, LYPLA1, FGFR1, SOCS4, FCN2, JAK3, EFHC1, GFI1, MAP2K3, WNK1, FHL1, GGT5, MVD, KIF21A, P2RX7, SH2D5, MT1B, PTPRS, NDUFAB1, LYPLA2, EYA1, TPBGL, HIPK2, KCNJ12, FPR2, PTPN22, CLDN16, DDB1, H4C3, P2RX6, CCT2, NAE1, LDLR, MIDN, OAS1, NAMPT, MAPK14, MT1E, HOOK2, RIOK3, HAX1, GSAP, RFPL4AL1, SKIL, HFE, RABGEF1, GTF2A1L, S100A9, GSN, LOC102724159, PRMT3, KRT10, CTNS, THRAP3, MFSD2A, SIRPA, SCRIB, MYO10, MYO3A, DDX3X, EGR3, STK10, GABPA, FERMT3, SHMT2, FASTKD3, DRD5, VPS52, NCKAP5L, SPOCK1, LGALS3, MAP3K7, PLXNB2, TAF4, YWHAZ, HAPLN4, PLEKHG5, MPP7, RNASE2, GJB6, SEC22B, SDE2, HOXA13, NCF1, PRPH2, DBNL, SLC26A8, CKM, NGFR, TMC8, FGA, HSPA1A, TRPC1, CDKN2C, FADD, ERCC2, CRB2, SLCO1B3, CIDEC, FOXJ2, CROCC, MAP2K4, LIPA, RARA, KLHL9, NTRK2, ZMYND8, HTR2A, PLK2, B4GALT1, SERPING1, HLA-DQB2, SLC6A17, PPP1R11, DPM2, UCN, YEATS4, VAV1, MSL2, DYNC1LI1, TBC1D21, PRKCZ, PSMB10, MIB1, ZC3H12A, HNRNPU, CSK, WDR1, NUAK2, CREM, FBXW11, H4C5, PKD1L2, PFN2, TBC1D2, WNT3, TSPAN6, SND1, CSPG4, CPAMD8, NUF2, INHBB, JAM3, STOML2, OAT, CFLAR, NSMF, CHST9, TIMP3, POGLUT1, DCST1, USP2, SKA3, GCDH, NAV2, DPYD, HNF1A, TERT, SLC39A12, FIS1, NKX2-6, HAS2, UBQLN1, SLC6A3, NME2, RNF41, CTNND2, SLC1A3, PRKCSH, MREG, MYOC, CIMIP2C, PNKP, NR2E3, GIT1, CMC4, STX4, OAZ3, TLK2, PCID2, MSH2, KCNJ10, HGS, PAK4, PRKCH, GATA3, HNRNPK, GSK3B, SMPD3, SLC25A37, GHRH, NFKBIA, F11R, PPP3CB, PTPRB, SMARCD3, GSTM2, IGFBP1, TLL2, GPR18, UPK3A, DEFB114, RNF168, STING1, SCD5, MRTO4, SLC4A2, COMMD1, GPAT4, GJB2, CDK5R2, DMRT1, NCK2, PRKAR2A, LIMK2, SORBS1, GCK, FAF1, LBX1, TAP1, NCOA1, RABL2B, KCNK2, LRP5, LEP, FCRL3, FFAR3, PEX14, VRK3, GBP4, KCNQ2, CPSF7, GPATCH3, PFKFB2, CNGA4, SETD6, PPARG, MYOF, CYBB, KIF5B, PVR, INPP5K, PPM1B, VPS4A, CHMP5, PPM1F, GFUS, PLCB3, CLCN4, EMC10, GAS2L3, RAD9A, WDR37, SHROOM2, KIF20B, SCOC, MYOD1, MT-CO3, FLII, INCA1, RDH11, PDCD6, XCL2, MTURN

Column: peerj-13-20467-s006.xlsx-c5_go_v2023_2_Hs_symbols-Unnamed_307
Genes (580): DBF4B, SIRPB1, COPS2, MARVELD3, DDIT3, HSF1, MSL3, PRMT5, PPT1, PLSCR1, ZC3H15, MRGPRX2, RRP8, DYNLL1, CRTAM, HBEGF, RALGPS1, DNM3, SKA1, PITX2, GPER1, SMURF1, ZFPM1, EIF2S3, NDUFAF1, FOS, KALRN, DDX3Y, F2, MT1F, LAMB1, FAM50A, POT1, TRABD2A, LZTFL1, IGHMBP2, OR3A3, PTPN2, PTPRT, GDI1, MINDY2, OR52N4, NR1H3, HIP1R, NR4A1, HNF1B, PLA2G1B, PTPN6, RNF43, LPIN1, SPOCK2, VCAM1, INTS4, SLIT2, LZTS1, SPHK2, RBM46, OAS3, VTI1B, WDR12, PRAF2, SLC7A8, GRIK3, KCNC3, FOXJ3, RERGL, PLPP7, PIDD1, SGMS1, PRKCD, RAD52, FASTKD5, GNA13, SLC26A9, KCNJ11, OGFOD1, ZMPSTE24, SGSM3, TRAPPC6A, SHISA9, FLNA, ESCO1, PDE8A, PRKCI, PLXNB3, MIP, GHRHR, PARK7, URI1, CDKL4, PTX3, DCST1, UCN, FADD, TIRAP, SPRED2, NCAM1, ENPEP, CPEB2, KCNIP2, KDM4F, GRB10, ZBTB16, RASGRP1, MT-CYB, TMED2, MYRF, KMT5A, MAP3K13, CRB2, CTTN, IRX5, NDE1, MEFV, NAAA, MBLAC1, SFRP4, NPPA, CHMP6, GSK3A, PLK4, OR51I1, CISH, RNF8, KLHL25, INPP5K, UNG, DDR2, ETAA1, MAP3K5, RNF31, FBXO31, INS, MARK2, DCTN4, MAPT, SERPINB9, HOXD4, RNASEK, OGT, OSMR, NRXN1, NCK1, NCOA2, FERMT2, RAX, VAMP7, SMAD1, TOX, TIE1, FBXL2, SIPA1L3, SASH1, EXT1, SMAD3, RNF4, NCOA3, SERINC1, COL1A2, MTHFD1L, GHR, TIGAR, DMAC1, PFKL, ZMIZ1, KIF5B, GSN, XPO1, TSPO, COMMD3, RAC1, NKX2-3, UBE2N, MMP16, KCNQ3, MELK, TREM2, FER, FOXL2, SLC30A6, PAGR1, EIF2AK3, PBX1, GGA1, TMEM109, MME, EMILIN1, GHSR, WWP2, PXN, P4HB, CCT3, CECR2, SLC6A4, H4C6, DDX56, GTF2A2, IL23A, OBP2A, XBP1, TMSB4X, NPY1R, MAP3K7, MED1, JCAD, GGT6, TMEM38B, F2RL3, PIR, TMEM132A, NUDT1, MELTF, IGF2, COPZ1, LPAR1, CSRNP3, VDAC1, MLST8, GJC1, TRPC3, VAMP8, TAP2, FCRL4, ZBED1, HSPA4, GNAQ, EZH1, SLC18A2, PCDHB10, WNT3A, OPRK1, EDN3, HDAC5, ENTPD7, CYBC1, TCERG1, PRKAR2B, HTR2B, SYK, PRNP, MSN, CDKN2D, DRD2, LNPEP, DDX11, TBPL1, HPCA, FSTL4, PGLYRP1, P2RY1, CHGA, CHRNA7, RFX2, KIT, KCNJ13, COX5B, CMPK2, GMFB, TTLL12, NTF3, GH1, NDN, PRG2, MORC2, HOXA5, LRRC17, DRC1, CHL1, HPGD, GPR33, DEAF1, UBE4B, CD74, FGF9, CRY1, NOP53, INPPL1, NUMA1, PAK5, PPARGC1B, KAT5, MRPS27, PQBP1, HMX2, NLRP1, MVK, PTEN, WDR48, IFI44, FOXH1, DUSP1, GTF3C1, PRKCZ, TTL, SLC35E2B, TGFB1, WNT1, TLR2, FES, LRRC47, FHL5, GADD45A, KIF5A, IL33, CPT1C, PPP3R2, RAB5A, PLEKHG6, GPR68, CKMT1A, FGFR2, TUT4, TNFRSF8, FKBP1A, CGN, NDUFAF7, SEMA6A, PDK1, TFRC, PLCD3, HLA-DRA, DPYS, JAK2, LGALS3, SLC7A1, TMEM63C, TLR7, EZR, SLC7A13, GLB1, RAG1, CRH, GUCY1A1, LRPPRC, NBN, CLEC4E, LBX2, FGF8, MUC1, HAS2, KL, LEPR, GFRAL, GBP5, BAAT, CHMP4B, DGAT2, NDUFB4, CNGB3, MYO3B, HSPA1B, ENY2, NCKAP1, SAPCD2, ILRUN, EFHC2, POM121C, CPTP, VPS33B, TSC1, SLC6A18, HJV, CDK5RAP3, FEZF2, FBXW4, SCUBE3, CDIP1, DCTPP1, LIPC, SAMD4B, GATA4, NTN3, DPM3, WNT8A, SORL1, HIP1, TRIP13, WNK4, STBD1, HCAR2, FPR1, RBMXL1, CHSY1, PLD1, CRBN, DEFB128, WNK1, VANGL2, EPHB2, HIPK3, STMP1, PLCB4, PRICKLE1, SLC28A1, CRHBP, IFNA2, USP25, CTBP1, DVL2, USP50, KCNK1, ZC3H14, MAPK8IP3, MAD2L1, TAF4B, RAD9B, SLF1, TRIM65, DEK, VPS25, POPDC2, TIA1, MICAL2, NFKBID, HOMER1, ZNFX1, FRK, PLAAT1, KRT19, FASTKD1, GSTM4, PIK3C2B, FGB, MYD88, LTBP4, PITPNM1, HPF1, SGPL1, CPE, SEC24B, CTSD, KIRREL1, GABPA, PDCD6IP, OPRD1, VPS4B, F12, SELENOS, KIAA0319, NKX3-1, PSMB11, GAS7, SIDT2, PHACTR4, PPP1R9A, MMRN2, PPP2CA, EDN1, HSPG2, PTPRG, HSPB1, HSPA2, PTPRC, SOCS5, NHERF1, CIB1, HOATZ, COPS3, H4C4, CXCR2, EIF4EBP1, SLC39A12, STAT5B, NEXN, DNM1L, DNASE1L1, WAC, SPRY3, UCN3, PDE4B, MAP4K4, RTN4R, STK11, GPLD1, TES, DHRS9, SH3GL3, RRN3, MILR1, TNFSF14, HLA-DMB, TBX20, RDH12, SNCA, SUMO1, PRCP, CLCN5, GSTP1, TFDP1, TXN, CYP19A1, LEF1, NFATC2, ZFPM2, ZNF619, MTAP, VPS37A, KCNK3, VSIR, PKD1L3, SMARCE1, NKX2-8, SEC14L3, CXCL5, CREB1, RNASE3, KLHL24, SCP2, DAB2IP, NR1H4, CUL5, GMPR2, SRSF10, IGFBP5, MUSK, HHEX, ERCC3, HRAS, CSMD3, SEPTIN2, MTLN, MAP2K5, EPHB4, MSH3, TIMP3, STRIT1, GPR183, DNAI1, IDI2, INPP5F, HSPA1A, TNF, EPS15, KCNQ1, MKRN2, SLCO1B3-SLCO1B7, SYT7, KRT12, STX7, ELOVL4, FCN3, KIF2A, DRD1, PSD, PFN4, PCM1, SSB, FFAR4, HAP1, HECTD2, SFRP2, SLC25A12, TSPY4, PTCH1, PRKCE, ZNF365, CDK6, RUFY1, PGAP1, CNGB1, TKTL1, ETV3, NRP1, OR5AN1, EHD1, SESN1, VPS53, VKORC1L1, TTBK1, GLDC, EPHA10, SH2D1A, FAM107A, CCR4, HOXA11, IL22, TRIM60, NUDT16L1, TACR1, CLDN17

Column: peerj-13-20467-s006.xlsx-c5_go_v2023_2_Hs_symbols-Unnamed_308
Genes (587): NKX3-2, LTO1, GAS6, PLCD1, VEGFA, SLC28A2, NKD1, KRT13, MSH4, PICALM, PFKM, CRH, PKD2, FAM171A1, NPPB, DCTN5, NDUFB5, FGA, SYK, OR52A5, WNT10B, RNF44, TCF21, GMPS, DRD3, SH3BP5, FGFR1, VRK2, ENG, MLYCD, TM9SF2, PDK2, TSPY8, YWHAG, DNM3, EPO, RAC1, PTPRC, PCDHB11, KL, SHANK1, PRR5L, HMX3, PLEKHG7, PTPRD, JAK3, GHR, SUMO1, KCNC4, PABPN1, HSPA1A, HRH1, DCDC1, SH2D1B, RBMXL2, KCNJ14, HTT, PSEN1, DMAC2L, COPZ2, NKX3-1, SCX, TRIB3, PLK4, FCRL5, PROP1, TNFSF18, H2BC11, SOD1, POPDC2, MT1E, MRPS28, HOXD9, NT5C2, KLHL25, INTU, PRNP, EMILIN2, RAG2, SYT8, PREPL, SPRED3, CNP, PARP9, MTHFS, PLSCR3, IL11, KLHL17, NCOA5, EIF4G1, IK, TLR8, GGA2, KIF5B, CTH, RBM11, SH2B1, IL23A, PDGFA, HLA-DOA, KCNJ12, ENPP1, NCK2, OGT, TAPBP, CSNK1D, SLC39A1, TMEM39A, SFRP5, MPC2, TTC36, RAX2, KRT8, TCP11, OR4A15, TRABD2B, CTDSP1, PRKCG, DVL3, RNASE4, SFN, PRKACA, CTTNBP2, CLDN20, LFNG, UBAC2, LIPE, NUGGC, COMMD9, CPNE3, DNASE1L2, FOXM1, EOMES, MORC3, VPS26A, DEK, DDR2, RAB10, HIPK4, IL23R, CYP26A1, NDC80, CSAG1, RB1, GNB1, VCP, WDR48, HRAS, SLC9A1, INSL5, TMEM150C, MLH1, GLDC, NSMCE2, FASTKD2, MAD2L1BP, DPF1, RRP9, SH2B2, FOXI1, CXCL6, JMJD6, XCL1, DACT1, TLR4, DRD2, PIN1, BAD, REC8, VSNL1, HCLS1, RUSC1, SLC27A1, LGR4, FBP1, CRHBP, CCR5, ISL1, HIF1A, MTX1, NME3, PLA2G6, NFASC, ENTPD8, CCT4, PTPRM, MFSD2A, IL1B, TUT7, GATA6, PRF1, INCA1, ZSWIM7, HROB, SCNN1A, IFT20, TPCN1, NOP56, PPP2CB, HSPA2, DDX6, PGAM4, HSPA1B, TRPC4, MITF, SIRT3, FANK1, NTRK1, ESR1, SLITRK1, LSM1, COL3A1, GJD3, GATA4, MAPK3, DRC7, HAS3, FIGLA, PRKD1, PCSK9, LPAR3, GPR55, GZMA, IFNA21, OR52N5, FERMT3, CSF1, ZNF620, RTKN2, CHRNA9, UBE2T, FAM9A, SUFU, OPRM1, HOXB4, SIRT2, KNL1, NTF4, XPO4, MYD88, MERTK, SMOC2, KCNIP3, KIF2B, COPS5, CHMP7, NCKAP1L, LZTS3, SOX7, MMP17, SUPV3L1, CXCR3, SIX3, PLAAT2, KLHL3, PHPT1, VAMP8, INTS5, SYNM, PITPNM2, MYZAP, FANCA, EHD2, MAPK7, CNGB3, TGFA, TRA2A, HTR2C, UNC13B, DYNLT1, KCNK4, MAPK11, TEC, HRG, TUBB1, TIMP4, SERBP1, PRR7, EPHA3, OR51I2, GRIN1, PRKCZ, FGF10, GTF2B, PTPRA, EDNRA, LIF, MSTO1, POPDC3, PPARG, NR4A2, PSD2, SESN2, LRRK2, GLIPR1L1, SLC7A9, FAM110C, PDE8B, OR5AP2, STK16, WNT3A, GPR4, OBP2B, USP15, FOXL2, DEPTOR, RTN4RL1, CTSH, H4C8, MTDH, KDM5A, RBM14, SLC25A13, ERBB2, SPC24, TMPRSS6, WDR18, NFKBID, HECTD3, DHX36, HLA-A, PALB2, PCID2, SKA2, NUDT15, OPHN1, SLC6A19, ZBTB7A, FLCN, SIGMAR1, EZH2, COX6A1, GGT7, NTRK2, NDEL1, CD81, EMD, LBR, HLA-DRB1, GSK3B, INS, EPHB3, ZFX, TJP1, VAPA, MAP2K7, TNFSF14, XIAP, F2R, NADK, GMFG, RFX3, CDKN3, SLF2, HNF4A, DNAI2, EIF2AK4, SMAD7, SRSF12, GHITM, MT1G, PSMB5, GHRL, YJEFN3, FBXO38, SLC10A7, NAIP, PIK3C3, CHI3L1, FEZ1, IFNAR1, GDI2, EDN2, NCAN, GLRX, PSMB2, MUSTN1, SLC18A3, TRAPPC6B, CYB561A3, MYO5A, TRIM61, TLR2, MARK4, UCN3, KDR, MAPK1, PPP1R9B, PTPRK, DHTKD1, SERPING1, DEFB129, MTA2, CPN2, DSE, FLNB, CKMT1B, LDB1, RORA, PAK6, HPCA, LPA, SLC30A8, SERPINA12, GIGYF2, NAB1, TOLLIP, IDS, OPRK1, CIBAR1, HSPA4L, TGFB1, NPY2R, PGLYRP2, CLDN18, IDO1, PLXNC1, GRB14, FGF12, RALA, CRACD, STX8, CDKL5, CENATAC, HDAC6, NTNG1, TWF2, FYN, DROSHA, TRIM7, SEPTIN3, EP400, CLEC4F, YPEL5, PSMC3IP, GPR108, TNRC6A, TGFB2, CRHR1, PDPK1, NDUFB1, SOD2, PTGER4, CRB3, FOXC1, HOOK1, MBTPS1, HBEGF, CREB1, IFT54, PRKCQ, SBNO2, OTOP1, PTN, TRRAP, SLC8B1, H4C5, MGST2, WASHC1, WAPL, NR1H4, POU2F3, KAT7, RNASEL, EVI5, KCNQ5, GCA, FGR, TBK1, PLS1, COPS3, KIAA1755, IRAK1, KIRREL2, MKRN2, CHSY3, HOXA5, GPNMB, KCNK10, DCST2, FUT1, FGF13, FBXW5, TIMELESS, SLC7A11, SEMA6B, SRC, ZNF683, GABPB1, DDRGK1, NLRP3, VNN1, FKBP10, TCAP, PTGS2, PRKRIP1, TP53BP1, TINF2, NCOA4, F11, TSC2, TAF6, SERPINB13, PKN1, ZBTB1, POM121L2, STK40, PLD2, SIRPG, GSPT1, SMAD4, SPHK1, EIF2S3B, MAPK9, MUL1, CNN1, MINDY3, ROMO1, DGAT2L6, CLCN2, NOD1, UNC119, CDKN2D, P2RX2, GPHRA, FPR2, RUFY3, TSKU, RAC2, NDUFAF8, FASLG, DDX4, HNRNPD, MBIP, CGNL1, DDA1, GPLD1, EREG, PPP3CA, PTK2B, KIF5C, LAMB2, NFKBIL1, HCFC1, VPS54, IL4, GUCY1B1, PTPN23, SPRY4, CLEC5A, PXYLP1, NDUFS7, MEGF8, GTF3C3, WNT8B, CDK1, FBXO32, VPS37B, MACF1, RALGPS2, RHEB, DRD1, VAMP3, TYRO3, KCTD17, FGF9, RDH13, GSTP1, VMP1, ZC3HAV1, NUP62, ETV5, DNMT1, USP27X, GNA14, SNAPIN, MEF2C, VWF, RPL13A, CYP17A1, CHN1, DUSP10, PCYT1A, CREB3L1, SDS, NUCLEOLIN, WNT4

Column: peerj-13-20467-s006.xlsx-c5_go_v2023_2_Hs_symbols-Unnamed_309
Genes (575): GLRB, ZBTB7B, DIO1, MET, NPPC, MINAR1, NTSR1, VPS26B, SH3BP5L, MTNR1B, POPDC3, HDAC1, COX6A2, WDPCP, VPS37C, MYCBP2, KRT14, TUNAR, CNN2, MTM1, SETD1A, USP28, GRB2, MMUT, CDKN1B, HSF1, PICK1, NTNG1, GPR68, PDE9A, NALCN, PTPRG, NAB2, GHRHR, POU1F1, INHBA, DRD3, WASHC5, NDUFB1, IHH, GPRC6A, HBEGF, EML4, WIPI1, RAB21, RETN, CRB2, RNASE6, RPAIN, FRK, NCKAP1L, MTOR, DENND5A, NDRG1, F12, GNAI3, KCNK12, NCOR1, SLAMF1, WDR76, IFNA4, CX3CL1, SMIM22, CHODL, OR5AR1, WLS, OR52B2, NKX6-1, ERBB2, KDELR1, PAK2, GLRA1, ITGB1, PLXND1, KCND1, WDR48, CTSK, FUZ, ERRFI1, HNRNPH2, WNT10A, PRKRA, SLC39A3, SMURF1, CYB561D1, DRG1, LGR5, PGRMC2, TCIRG1, SPC25, TRA2B, DDX17, MAD2L2, SH2B2, MAPK14, KCTD7, LRP1, ZNF830, EIF3A, CDON, FGA, NCOA1, IQCB1, MEIOSIN, TTC8, PPIA, TLR9, H4C6, MYDGF, PPARG, FCRL3, OPTN, OTOF, CRHR1, TLR6, EPHB4, DCTN1, TYMS, GHSR, NME4, HLA-DOB, RPS3, LYN, KHK, ULK1, SP1, HOOK2, EMP2, DSE, CXCL8, VAPA, MBTD1, NOP58, RNF5, CLN3, TRIM13, TIPARP, GGA3, PLAAT3, PRKCE, UBE2D3, JUNB, FKBP8, KIF13B, SESN3, GPNMB, CSNK1D, SCNN1B, STK11, SPRY1, SLC30A9, KNSTRN, RBMXL3, GABPB2, DOC2A, TRAF6, NTRK2, KDM5B, GPHRB, GTF2E1, GLRX2, GPRC5B, SRSF3, PTPRE, PGK2, EDN3, DOCK11, PMF1, PSD3, NEK11, OXTR, MLH3, CORO2B, OTULIN, SLIT2, S100A8, VPREB1, P2RX3, MORC4, CR2, GNB2, WNT5A, PRRT2, CEACAM1, FBXL2, NVL, MADCAM1, STXBP1, CNIH2, CIRBP, CLDN19, NADK2, WDR3, CLEC6A, LEF1, FCRL6, NOD2, UBE2W, NR4A3, HSPB1, FGF13, HOXA7, HPN, FREY1, KIDINS220, ESR2, PRC1, OMP, CYP19A1, CHRNB1, TRIB1, EME1, FARP1, SLC6A20, SIX5, LAMB3, HYAL2, PMVK, NUMA1, MMP19, PRKACA, TMED2, SRC, HLA-DRB3, IKBKE, CRHR2, CREBBP, PRKDC, COPS4, TMEM266, OR52P1, PINK1, FLNC, POU4F1, LRIG2, FOXJ1, LTBP3, TRPC5, PYCARD, EIF2AK3, FIZ1, TESPA1, TPBG, OS9, MSH5, INSR, LSM14A, MAP3K10, NFKBIZ, SDSL, KCNJ15, SYNCRIP, SREBF1, XCR1, CNOT12, HDAC7, CCR7, IL27, GTPBP10, INTS6, HNF1B, FCER1G, GGTA1, SH2D1A, CRKL, WNK1, ZC3HC1, KCNK5, WNT9A, MYADM, ZER1, MRPS30, CHIA, CORO1A, TGFBR2, PRKCH, CTDSP2, PSMB6, GSPT2, SNX9, OR4A16, NEB, ERAS, TOR4A, GHRL, YTHDF2, RDH14, RBBP8, HUS1, DIAPH1, PLCB1, XPO5, DDX6, TAF6L, CIBAR2, SLC9B2, MACF1, PAPPA2, TCF12, SLC27A2, SORBS1, LYRM7, IL24, CLEC16A, PITPNM3, KLHL40, PEF1, DGKA, NKX2-1, TP53, PTPRR, SPON1, PSEN1, MT1H, NPY4R2, RBM47, FGFR2, RHEBL1, HJV, DYNAP, USF1, PPARA, RBPMS, MTX2, FANCD2, NCOA6, RAC3, GPR119, XBP1, GNA15, VSIR, LILRB1, DGCR8, NFATC4, CXCR4, HIF1AN, PHB2, CHD3, NDUFB10, EVI5L, RAB1A, LGALS1, F2RL1, PTPRK, PCDHB13, H4C9, GBA2, KLB, FASTKD3, NEGR1, HAS2, MXRA8, MAX, PDK3, PIK3CA, DSEL, CNR1, TSLIG3A, HECTD4, FBXW7, TSPY9, SAMD9L, KPNB1, RAD1, PTGS2, NLE1, VPS18, PTH, USP36, EDNRB, IL12A, FGB, CSNK1E, RANBP1, SEPTIN4, PSMB3, CRBN, HDAC2, IFT25, SHANK2, ENPP3, RAP2A, MT1F, GSN, HSPA1B, CHMP4C, PSG9, GOLGA2, SIPA1L1, TIAM1, HOXD3, SIRT4, SLC6A2, SH3BP1, EP300, UBQLN1, CENPA, NAGLU, HAP1, PDGFB, IFNE, FAM9B, TSPO, TGFB2, TSN, HNF4G, FBXO33, MAPKAPK2, PDCD4, MMP12, DROSHA, SEMA6C, MPL, SLC18B1, NOTCH2, RRS1, MKS1, CHP1, SUN1, PLEK2, CENPE, TCP11X1, PARG, NUSAP1, MINDY4, DAOA, SGK1, INPP5K, TJP2, EPOP, TRAPPC8, ENO1, MAVS, FLNA, GRIN2A, MYO5B, HCK, PSAP, RYK, SFRP4, SOCS2, EZR, CCT5, DMPK, BCAT1, NDP, HAAO, COL4A1, MBTPS2, KCNIP4, CKMT2, VEGFA, TACR1, MAPK8, HLA-B, KPNA1, HCRT, DPF2, RORC, NUPR2, PROX1, PTK6, KIF2C, GNA11, LCAT, FOXC2, FGFR3, MYF5, EXOC8, EIF4A3, NTNG2, TRPM4, SLC28A3, TARBP2, IGL, KIRREL3, TLR3, DTX3L, CD84, SCARB1, PLK2, LRSAM1, DCSTAMP, POC1B, PKD2L1, TPCN2, PSMG2, GBX2, PREX1, TXN, GINS1, OAS1, TPK1, RFX4, KIRREL1, LIPF, RPSA, PFKP, DCTN6, PDCD1, SLC24A5, DYNLT4, MTPAP, GPR151, CTLA4, TJP1, KCNJ13, DERL1, FOXN3, SHLD1, VPS8, DDAH1, IMPACT, ETV6, TRIM8, SMARCA2, TCF23, GCH1, UCP3, FBF1, HSP90AB1, SOD3, SLC25A23, DNAI3, CYP26B1, PLCE1, RARA, SDCBP, FAAP100, NSD2, CLEC4G, CRHBP, DDX21, CSF1R, ZNF641, DNASE1L3, HSPG2, SHMT1, DEFB130A, SLX4, KLHL3, EPHA4, NDUFB6, IRAK2, FOXP3, XKR8, G3BP1, HSPA5, MLST8, STK17A, FKBP15, KY, PIK3AP1, STOML2, ZC3H12A, GATA1, ZCCHC7, THY1, PLS1, PRKD1, IFNG, NFAM1, CDK11A, TNF, ZDHHC8, HMCN1, SIRT6, RBPJ, PRDX3, PSENEN, TRIM62, PRNP, SYT9, SLC9A3, JMJD8
